Source: Rummagene, which extracts columns of genes from supplementary tables. Genes are given as human symbols even where the study used another organism, and not in the table's order.

Genes (70): RAB11FIP1, LRRK1, CAV1, RAB11FIP2, RAB25, RAB11A, TBC1D2, EHD1, FLNB, STON2, RAB14, VAMP2, RAB11FIP5, COMMD8, EPHA2, SNX1, COMMD1, SNX25, DNM1, KIF5C, COMMD5, VPS26A, COMMD3, EHD3, MYO5A, SNX17, MYO5B, GOLM1, EHD4, VPS29, RAB10, VPS35, RUFY1, CCDC93, RAB11FIP3, COMMD4, SNX27, RAB4A, KIF5B, FER, COMMD2, RUFY2, CCDC22, CMTM6, STX12, ARF1, MICALL1, ARF6, COMMD6, NUMB, ATP9A, EHD2, RAB11B, KIF13B, KDELR1, AP2A2, DAB2, LRRK2, EPS15, KIF5A, RAB11FIP4, RAB4B, SORL1, RAB35, TBC1D9, AP2A1, COMMD7, SNX2, SH3GL2, RAB8A
Column: main.nxml-Table_1-Uniprot_Gene_Name

Genes (8): RAB11B, ATP9A, DNM1, VPS26A, KIF5B, COMMD3, AP2A2, CMTM6
Column: main.nxml-Table_3-The_coefficients_of_the_calculation_formula_for_the_risk_score

Paper: PMC11024495
